Paper: PMC6295861
Gene lists read by software from the paper's tables and supplementary files (Rummagene). Names were converted to human gene symbols, whatever the organism studied; row order is not kept.

Column: ml8b00364.nxml--kinase
Caption: reference CDK9 pockets. This analysis identified 11 kinases with a maximum PatchScore of >1.3 (**Table 1**)  SiteHopper Analysis Comparing the Kinase Binding Site Similarity with CDK9aCDK9CDK2TAOK1CDC2L5CDK14HIPK2CDKL5HIPK3ICKPFPK5CDK4-cyclinD1
Genes (9): CDK13, CDK14, CDK2, CDK9, CDKL5, CILK1, HIPK2, HIPK3, TAOK1
